Paper: PMC7062708
Gene lists read by software from the paper's tables and supplementary files (Rummagene). Names were converted to human gene symbols, whatever the organism studied; row order is not kept.

Column: fimmu-11-00367.nxml--Host_targeting_genes
Caption: EBV miRNAs target viral and host genes involved in innate immunity (Figure 1B and **Table 1**)  EBV miRNAs targeting host immune related genesIL12BLY75IFI30NLRP3CREBBPTAP2RIG-IMAP3K2STAT1IFNGNF-kB signalMICBCSTBLGMNIL-1R1MALT1GRB2PAG1CXCL-11
Genes (16): PAG1 NLRP3 MALT1 TAP2 STAT1 RIGI CSTB CREBBP LGMN LY75 IFNG GRB2 IFI30 IL12B MAP3K2 MICB
